Paper: PMC10641689
Gene lists read by software from the paper's tables and supplementary files (Rummagene). Names were converted to human gene symbols, whatever the organism studied; row order is not kept.

Column: main.nxml--Designator
Caption: all parts. Electrical and mechanical parts for assembling the control box are presented in **Table 2**  Bill of materialsC1C2C3C4C5C6C7C8C9C10C11C12C13D1D13D2D3D4D5D6D7D8D9D10D11D12
Genes (16): C9 C12orf57 ACKR2 CENPX UBA7 MAB21L3 C5 C2 SUPT20H C6 USE1 DIO3 C4A C3 C7 DIO2
